Paper: PMC6055048
Source: Rummagene, which extracts columns of genes from supplementary tables. Genes are given as human symbols even where the study used another organism, and not in the table's order.

Column: fbioe-06-00089.nxml--m6A_Regulators
Caption: modification. In this review, we summarized the mechanisms and functions of m6A-modified RNA in **1**  Clinical significance of the regulators of m6A in different cancersMETTL3, METTL14, WTAP, FTOMETTL3METTL14/METTL3WTAPALKBH5METTL3METTL3METTL14YTHDF2WTAPMETTL3ALKBH5YTHDF2YTHDC2FTO
Genes (5): WTAP, YTHDF2, YTHDC2, FTO, METTL3
